Paper: PMC9649770
Source: Rummagene, which extracts columns of genes from supplementary tables. Genes are given as human symbols even where the study used another organism, and not in the table's order.

Column: 41467_2022_34654_MOESM8_ESM.xlsx-suppl1-Unnamed_9
Genes (50): OTUD3, USP6, COPS5, MINDY2, USP1, OTUB2, MYSM1, YOD1, OTUD4, USP7, USP16, UCHL3, USP5, ALG13, USP15, EIF3F, USP35, PSMD7, USP17L2, EIF3H, MINDY1, OTUD1, PSMD14, USP10, PRPF8, USP34, USP9X, USPL1, USP18, USP13, ZUP1, USP11, USP8, CYLD, JOSD1, USP3, TRABD, OTUD7A, BAP1, ATXN3L, MPND, USP32, USP12, JOSD2, UCHL5, USP33, MINDY3, USP37, OTUD6B, USP14

Column: 41467_2022_34654_MOESM8_ESM.xlsx-suppl_3-Unnamed_12
Genes (6): PSMB9, PSMA2, PSMB8, PSMA4, PSMB4, PSMC6

Column: 41467_2022_34654_MOESM6_ESM.xlsx-Sheet1-Unnamed_0
Caption: GUSB gene. Oligonucleotide sequences used in the study can be found in Supplementary Data **3**  Supplementary Data 3
Genes (52): USP10, UCHL5, ALG13, USP18, USP38, MINDY2, COPS5, USP1, OTUD7A, MYSM1, USP15, MPND, USP9X, USP54, USP17L2, USP6, ZUP1, OTUD6B, USP5, MINDY3, JOSD2, YOD1, TRABD, PAN2, EIF3H, OTUD3, CYLD, USP51, USP7, EIF3F, OTUD1, PRPF8, ATXN3L, USP16, USP14, USPL1, JOSD1, UCHL3, BAP1, USP53, OTUD4, USP12, USP32, USP11, USP8, OTUB2, PSMD14, MINDY1, USP3, USP37, USP13, PSMD7

Column: 41467_2022_34654_MOESM4_ESM.xlsx-s4-Name
Caption: that alter Ig production and at the same time affect MM survival (Supplementary Fig. **1**)  Supplementary Data 1
Genes (694): ARX, ZNF213, LEFTY2, NPC2, CHPF, NHLRC3, ATMIN, ATF3, FHL1, PRODH2, MAN2B2, ATP5PF, CA1, DENND5B, PEX11G, DNAAF1, CA9, ZNF169, DAB2, FXYD5, SLC7A8, RASGRF1, ICAM4, CEBPE, ZNF215, TTLL7, DGKE, TNFRSF13B, IL2RG, NDUFAF3, ARTN, ANXA1, SMPDL3B, DEPTOR, LMF1, GRN, TUFT1, EPAS1, ARL1, COL6A1, EFEMP2, FCGR3B, FLYWCH2, KLF15, ST6GALNAC4, MMP25, MFAP3L, TMED4, ARMC5, DNAJC12, IGSF6, MT-CO3, TMEM255B, KLHDC8B, B9D1, TIMD4, ASPNAT, ACAN, BLVRB, NPL, FKBP2, NDOR1, ITM2C, HOMER3, FOS, ANO10, FKBP11, SNX21, DEFA4, S100A4, DVL1, PLA2G2D, TYRO3, RAB13, DNAJC1, RPS6, CD2, PIERCE2, SELENOS, FOSB, HSPB6, GIMAP8, FAM20C, EGR1, C11orf96, PDE4A, SEC62, MZB1, ST3GAL6, EPOR, SIGLEC7, MOXD1, VSIG4, NDUFV3, GLS2, SSC5D, PLA2G7, TPM1, RHOB, HYI, SDC1, IQCC, APOBEC3B, RASSF4, ZNF91, RPL10L, AIG1, DENND2C, GNPTG, MINDY3, SPATC1L, GMPPA, IL23A, SCNN1A, CADPS2, FAM149A, SORT1, TLCD4, SHTN1, PGRMC2, OAF, RRAGD, KITLG, SLC33A2, IL5RA, PEX10, H1-6, TSLIG1, GJB3, SLC40A1, CTSS, ALKBH7, TNC, PIANP, CST3, CMC1, OST4, CREG1, ABHD14A, PLPP5, KCNS1, COPS9, WDR45, FCER1G, SLC47A1, GFPT1, NME4, PYCARD, TJP1, TMEM184A, SYVN1, CRB3, FOXO3, HDLBP, SLAMF7, TAX1BP1, SCNN1B, GPX2, C3AR1, CHST7, LY96, COL26A1, TCEAL9, CCR5, KCNH2, POLR2J, HECW1, EXOC3L2, CLIC2, CYTH2, CASR, TTC8, P4HA2, CXCL12, RAB40B, PPCDC, CD163, NDUFB11, NIBAN2, TIAM1, ITSN1, SPRR1A, DNTT, APOE, PRB3, FAAH2, CIDEB, TMEM151B, ESS2, IGLL1, FRMD4A, RHBDF1, NECAB3, TMEM258, IFI27L2, CPVL, CAV1, TMEM156, ATOSB, BTD, POLR2K, LGMN, C1QB, ZNF572, NUDT22, TYROBP, S100A9, RIN1, REXO1, XYLB, TG, ADTRP, OTUD1, OXCT2, FAM13A, NTRK3, SIRPG, ALDH6A1, PARVA, DST, LIN7B, SLC37A2, PLA2G12A, ARSG, PERP, AKR1E2, FICD, GALNT5, TMEM220, CALD1, MPZL3, COA4, PLIN4, MCOLN1, PINK1, SNX27, PLIN5, TTC22, FOXP2, IGFL2, FCRL5, NR4A1, TSPAN6, KLHDC7B, TIMP2, P4HTM, HSD17B8, COL11A2, NCF4, COX6A1, DLEC1, PAGR1, PGLYRP2, AVPI1, TMEM176A, ANKRD13B, ALOX15B, TMEM37, MRPS31, SPAG8, DRC9, LZTR1, EAF2, PAIP2B, CMBL, KDELR3, MANBAL, RFX2, C1QA, RNASE2, PRDM14, PVR, BRI3, NFIA, FBXL16, MTA1, TTYH2, DNAJC4, ARMCX1, GLT8D1, GIMAP7, REEP5, IFNAR2, DNAJB9, CABP4, FCGRT, TK2, ANO1, TCEA3, DCBLD2, IGFBP7, TSTD1, OSBPL1A, TMED3, SMPD3, GLUL, FAM174A, MMEL1, KCTD1, RASD1, STOX2, TRPT1, DYNLL1, FZD7, GALK1, SLC22A17, C17orf100, HS3ST2, DDR2, SLC25A42, APLP1, TBC1D8, IKBIP, TAFA5, NOL3, CCDC149, THAP3, MRPL52, TOX3, CLDN14, PDE6D, RNF13, CTSW, BBLN, COL1A1, C16orf54, CA4, NDUFB10, DPEP1, GNAO1, PTCRA, MYO6, GTPBP2, MS4A6A, GARIN1B, PTGER3, UBE2QL1, PTPRN2, RCBTB2, COL9A2, RAB26, SLC17A9, SEC24D, TGFBI, GGTLC2, S100A8, TRADD, WASHC3, CDK2AP2, ASS1, ANKRD28, SPTSSA, MLLT3, ANAPC16, DSTN, TBXA2R, KLF2, CYSTM1, ZNF688, BIRC7, TMEM214, SLC17A4, DERL3, BTN3A1, AMPD1, OSR2, GPX3, SPTBN2, SCAMP5, APOC1, MERTK, WTAP, CADM3, MCAM, NUDT16, LTBP3, TSHZ2, EBAG9, FBH1, YIPF2, TMEM205, ELOB, SRD5A3, SNRPD2, RGS1, LEPR, AIF1, ABLIM2, HAMP, FBXO16, VKORC1, CACNG6, ADAP2, GPRC5D, PPP1CB, PIGP, HAX1, RGCC, DGAT2, PRKD2, MARVELD1, ATOX1, PLCE1, RAB30, CEACAM21, KLHDC9, SBNO2, KLHL14, COL1A2, KCNAB1, FOLR2, RXRA, LILRA4, MEI1, H2AC25, KCNF1, PBX2, FBXO44, SERINC2, MACROD1, PCMTD1, CCR2, MAPRE3, KRTCAP2, SULF2, TMT1A, ALPG, SERPINA1, EPN1, WNT10B, EDF1, SSR4, SPATA32, ZNF474, NOD2, CD7, CTSB, CYSLTR1, MTIF3, TBCEL, CFD, MAST1, PYGL, MAP1A, MTUS1, VCAN, RCN3, YIPF3, GTSF1L, PLTP, S100A11, FNDC3A, PRODH, ZNF623, LYPD6B, ANKRD16, LLGL2, SLC39A1, SLC8A1, IFNL2, PRB1, PDK4, PLAC8, TAPBPL, RNF207, TMEM120B, FCN1, TNK1, CITED2, CYBA, PLAUR, C4orf17, HID1, GAMT, IFT140, TMTC2, PTGS2, PRCP, MINAR1, PRX, MITF, ARHGEF40, DBP, YES1, ZNF808, IMPACT, CIAO2A, DUSP26, CCDC110, CRYL1, HES4, STN1, GPX4, PLBD1, CSGALNACT1, EGFR, ANKRD37, SELENOP, CPQ, TXLNB, CEBPD, LTK, TSEN34, CHID1, MNMIP1, TRPV6, ICAM2, LRFN4, RAPGEF4, MRPL40, COMTD1, SPATA6L, PRDX4, FNDC3B, CEACAM1, FZD2, GGTLC1, TBC1D9, WFS1, TTC28, ROBO3, CTRB2, CYB5A, CCDC97, BIN2, NAXE, SEZ6, AMER1, NICOL1, RILP, SHROOM1, DPM3, PLD3, TEK, ATP5PD, PHLDA1, NCOR2, HSPB1, IGK, MARCKS, WDR87, HEY2, COPE, NPPA, EPHA8, UQCRQ, NME7, SORBS3, TMEM187, FUCA1, CYP4F12, TVP23B, OSBPL5, C6orf89, OGFOD3, HEY1, PLAAT2, HMOX1, G0S2, ITGA8, JAG1, PYGB, CPAMD8, CSTA, OGT, TIMP1, MNDA, ATP5MK, HNMT, ZNF709, TMCC3, TBC1D9B, OBSL1, S100A12, BEST1, FAM114A1, IGLL5, ABCG2, CIB3, KISS1R, GSTT1, CFAP68, VCAM1, CST6, CTHRC1, ERN1, MDK, INSYN1, PHF20, DENND6B, SEMA3G, PLPP3, RNF181, C5AR1, DHRS3, CMTM8, LLGL1, MYO5B, ARMC2, CD33, ANKMY1, PHYH, LIMD1, BCL2, SLC12A5, NOP53, ITGA5, TDRD10, OS9, TCF3, UAP1, CAV2, NAMPT, CCDC159, ABCB9, PON2, JSRP1, LYZ, GPNMB, AEBP1, NFE2L3, PRADC1, LGALS1, KCTD21, PLAAT3, VAMP4, LST1, MAFB, BTNL3, SDK2, TNFRSF18, B3GNT9, FBRS, MANSC1, QPCT, EBF4, MEDAG, CDKN2A, CD6, A2M, SEC11C, GAB1, C20orf203, SPAG4, ESRP1, ALDH3B1, ENPP7, DBN1, NCKAP1, CABLES1, CARMIL1, GIPC1, DSPP, ME1, CCPG1, SYNGR1, NAGLU, ERGIC3, RBP5, CTTN, NUCB2, SELENOM, TCF7L2, ART5, C15orf61, NOPCHAP1, RNASE4, NF2, HCFC1R1, IQSEC2, COPZ2, P3H4, ONECUT2, PRDX2, COMMD1, TMEM52, FBP1, TSPAN31, RAPGEF3, GIMAP1, TM9SF1, ODAD3, CPTP, BLVRA, PSAPL1, OVOL1, FGD4, MKX, SLC66A3, SPRN, AKAP12, FAM186B, HP, ZBTB8A

Column: 41467_2022_34654_MOESM5_ESM.xlsx-Harper_LAB_OTUD1_interactors-Symbol
Caption: dox-inducible expression of OTUD1 fused to the newest generation of the biotin ligase BirA (TurboID)**2**  Supplementary Data 2
Genes (228): RPL13, KRT13, RPL19, HSPA1L, HNRNPH2, SMARCC2, SRP14, PRDX4, YWHAZ, HSPA9, CLTC, HNRNPH3, DHX15, RPL38, PCBD1, TUBB1, PPP1CC, EEF2, HNRNPL, SNRPD2, RPS18, RPS25, DSP, DDX21, TFG, TUBA4A, RTCB, ELAVL1, FUS, PPAT, RPL11, CLTCL1, TUBA1C, SORBS3, PPP2R2B, FLNB, EWSR1, HSP90AB1, RPL12, LARP1, H2AC8, IGF2BP1, MRPS26, RPL14, SSR1, YBX3, NUDT21, KRT5, CDK4, KRT2, RNMT, HNRNPA1, PABPC4, TAF15, FANCB, ALYREF, HNRNPC, RPLP1, TIA1, DNAJC10, FAU, MCCC2, FLNC, GFAP, RPL31, CAD, SDHB, AGL, RPS10, SNRPA, TUBB2A, TSLIG3A, RPLP2, FGFR1, SLC25A5, SMARCE1, HSPA4, RPS3, CDC45, SNRPE, SNRPF, DDX1, TUBB, DNAJA1, SNRPB, HNRNPD, HNRNPU, KRT76, TUFM, RPS13, RPL6, SEC24C, DNAJA2, XRN2, KCNH2, BAG4, SLC25A6, EEF1A2, ATP5F1A, RPLP0, TNRC6A, SNRPD3, ILF2, RSL1D1, HNRNPDL, KPNA2, C1QBP, H2BC21, DDX5, RPL23, TNRC6B, DHX9, RPS21, FASN, LGALS3BP, RBM14, RPS15, HOMER3, KRT77, RPS24, CAPRIN1, ACTB, HSP90B1, GRWD1, PRDX1, OTUD1, NPM1, KRT10, SNRPG, RPL23A, EEF1A1, RPL8, KRT1, PCNA, CDKN2A, SKP1, CTPS1, RUVBL2, PRPF8, RPL30, RPL21, RPL4, H1-2, RPS27A, TCP1, AK2, TUBB4B, RAD23A, KHSRP, RPL27, YBX1, HSP90AA1, PABPC1, PLOD1, HNRNPCL1, HSPA4L, PRPS1, HNRNPA2B1, HNRNPF, RPS14, RPL22, PKM, RPL10L, HNRNPH1, RPL15, RPL9, RPL5, DDX3X, MTHFD2, SART3, SDHA, KRT24, ILF3, YWHAE, HSPA6, RPS20, AIFM1, RPS17, RPS4X, HNRNPM, SLC25A3, HSPA8, SNRPD1, DDX17, RPS23, POLR2J, PRDX6, SYNCRIP, PSMC4, PEF1, HSPA5, RPL10A, HNRNPK, RPL7A, CDC7, TIAL1, RTRAF, RPL3, HSPA2, SNRPC, SNRNP70, RPL24, SRSF7, RAD23B, HNRNPAB, MOV10, NUCLEOLIN, SNRPB2, PPP2R2A, KRT75, FLNA, KEAP1, HSPH1, HNRNPUL1, DAZAP1, MAPK1, RPS16, MIF, HSPA1B, RPS2, NONO, KRT9, ATP5F1B, AGO2, SEC23A, HNRNPA3, SSB, BAG2

Column: 41467_2022_34654_MOESM5_ESM.xlsx-overlapping_HITS-Symbol
Caption: dox-inducible expression of OTUD1 fused to the newest generation of the biotin ligase BirA (TurboID)**2**  Supplementary Data 2
Genes (69): RPL9, RPS10, SYNCRIP, SLC25A5, TNRC6B, FAU, RPL27, RPS3, C1QBP, FLNC, RPL19, RPL23A, PRPF8, RPL11, SNRPE, RPL5, RPL22, RPS25, RPL15, SLC25A3, XRN2, RPS13, RPL6, RPS16, RPS17, RPS2, RPL30, RPS20, RPL4, RPS27A, PABPC4, SNRPD3, OTUD1, EEF1A2, KEAP1, RPL10A, RPL8, YBX1, SNRPB, RPL21, RPL24, RPL14, RPS18, TSLIG3A, FLNB, RPL23, RPL13, H1-2, RPS24, IGF2BP1, SRP14, PABPC1, RSL1D1, RPS15, PRDX4, SNRPD1, SLC25A6, RPL7A, RPL3, RPS23, RPL12, RPL38, RPS4X, CDKN2A, RPL31, DDX21, TNRC6A, LARP1, RPS14
